Paper: PMC4139853
Source: Rummagene, which extracts columns of genes from supplementary tables. Genes are given as human symbols even where the study used another organism, and not in the table's order.

Column: ijms-15-12458.nxml--Gene
Caption: BRAF and BRAF V600E mutation were analyzed using P175-A1 kit (MRC-Holland, Amsterdam, The Netherlands) (**Table 4**)  Summary of gene function and chromosomal localizationMDM4MYCNALKPDGFRAKITKDRDHFREGFRMETSMOFGFRMYCABLRETCCND1TOP2ACCND2CDK4MDM2ERBB2AURKBAURKAAR
Genes (21): ALK, AR, AURKA, AURKB, CCND1, CCND2, CDK4, DHFR, EGFR, ERBB2, KDR, KIT, MDM2, MDM4, MET, MYC, MYCN, PDGFRA, RET, SMO, TOP2A
